Paper: PMC11575602
Source: Rummagene, which extracts columns of genes from supplementary tables. Genes are given as human symbols even where the study used another organism, and not in the table's order.

Column: SC-016-D4SC07165D-s001.pdf-0-S2
Genes (5): RPS18, RPS19, RPS24, RPS25, RPS5
